Paper: PMC8521602
Gene lists read by software from the paper's tables and supplementary files (Rummagene). Names were converted to human gene symbols, whatever the organism studied; row order is not kept.

Column: 439_2021_2286_MOESM2_ESM.xlsx-SNV_RW_deaf_1WES_1WGS_537contro-Unnamed_7
Caption: Supplementary file2 (XLSX 10 kb)
Genes (17): MON1B, FGF12, SMAP1, MROH8, ERGIC3, SCN10A, MAP1LC3A, LOXHD1, IPO7, MLLT10, THADA, BMI1, C2CD3, GPR146, ATP11B, MZF1, COA4

Column: 439_2021_2286_MOESM2_ESM.xlsx-SNV_RW_deaf_1WES_1WGS_537contro-Unnamed_11
Caption: Supplementary file2 (XLSX 10 kb)
Genes (20): SMAP1, MROH8, ITPR3, COA4, LOXHD1, THADA, MZF1, TTN, SYCE1L, BMI1, DYNLRB1, ATP11B, ERGIC3, MON1B, FGF12, RAB2A, IPO7, C2CD3, MLLT10, SCN10A
